Source: Rummagene, which extracts columns of genes from supplementary tables. Genes are given as human symbols even where the study used another organism, and not in the table's order.

Genes (7): BCKDK, BUB1B, FGFR1, FN3KRP, GAK, RET, TRIB2
Column: bjc2017277x2.docx-0-siRNA
Caption: Click here for additional data file

Paper: PMC5625678
